Source: Rummagene, which extracts columns of genes from supplementary tables. Genes are given as human symbols even where the study used another organism, and not in the table's order.

Genes (6): F3, F2, F5, F8, ATP5PF, F7
Column: ijn-16-1103.nxml--Test_code
Caption: precursor concentration (A), aging time (B), and aging temperature (C) on HApN surface-area attributes (**Table 2**)  Independent Variables and Responses Applied in the Factorial Design for Hydroxyapatite Nanoparticle OptimizationA (M)F1F2F3F4F5F6F7F8

Paper: PMC7887185
